Gene lists read by software from the paper's tables and supplementary files (Rummagene). Names were converted to human gene symbols, whatever the organism studied; row order is not kept.

Genes (43): AAK1 ACTB ACTG1 AP2A1 AP2A2 AP2B1 AP2M1 AP2S1 ARPC1A ARPC2 ARPC3 ARPC4 BMP2K CAPZB CORO1A CORO2B CORO6 CORO7 DBNL EHD3 EPN1 EPN2 EPN3 EPS15 FNBP1L HIP1 HIP1R ITSN1 MYO1E MYO1F PACSIN2 PICALM PLS3 SH3YL1 SYNJ1 TAGLN2 TAGLN3 TWF2 WAS WASL WDR1 WIPF1 WIPF2
Column: 41598_2017_5686_MOESM5_ESM.xls-CME_Human_Homologs-Structural_but_no_clear_functional_homology
Caption: a human CME PPIN constructed (Methods) from 64 proteins with recognized functional homology38 (Table **S4**)  Table S4

Genes (64): AAK1 ACTB ACTG1 ACTR2 ACTR3 AMPH AP2A1 AP2A2 AP2B1 AP2M1 AP2S1 ARPC1A ARPC2 ARPC3 ARPC4 ARPC5L BIN1 BMP2K CAPZA2 CAPZB CFL1 CLTA CLTB CLTC CORO1A CORO2B CORO6 CORO7 DBNL EHD3 EPN1 EPN2 EPN3 EPS15 FCHO1 FCHO2 FNBP1L HIP1 HIP1R ITSN1 MYO1E MYO1F PACSIN2 PFN1 PFN2 PFN4 PICALM PLS3 SH3GL2 SH3KBP1 SH3YL1 SMAP2 SNAP91 SYNJ1 TAGLN TAGLN2 TAGLN3 TWF1 TWF2 WAS WASL WDR1 WIPF1 WIPF2
Column: 41598_2017_5686_MOESM5_ESM.xls-CME_Human_Homologs-Unnamed_7; 41598_2017_5686_MOESM5_ESM.xls-CME_Human_PPIN-Unnamed_1
Caption: a human CME PPIN constructed (Methods) from 64 proteins with recognized functional homology38 (Table **S4**)  Table S4

Genes (58): AAK1 ACTB ACTG1 ACTR2 ACTR3 AMPH AP2A1 AP2A2 AP2B1 AP2M1 AP2S1 ARPC1A ARPC2 ARPC3 ARPC4 ARPC5L BIN1 BMP2K CAPZA2 CAPZB CFL1 CLTA CLTB CLTC CORO1A CORO6 CORO7 DBNL EHD3 EPN1 EPN2 EPN3 EPS15 FCHO2 FNBP1L HIP1 HIP1R ITSN1 MYO1E PACSIN2 PFN1 PFN2 PICALM PLS3 SH3GL2 SH3KBP1 SNAP91 SYNJ1 TAGLN TAGLN2 TAGLN3 TWF1 TWF2 WAS WASL WDR1 WIPF1 WIPF2
Column: 41598_2017_5686_MOESM5_ESM.xls-CME_Human_PPIN-Human_CME_PPIN; 41598_2017_5686_MOESM6_ESM.xls-Gained_interaction_yeast-human-Human_protein_1
Caption: a human CME PPIN constructed (Methods) from 64 proteins with recognized functional homology38 (Table **S4**)  Table S4

Genes (59): AAK1 ACTB ACTG1 ACTR2 ACTR3 AMPH AP2A1 AP2A2 AP2B1 AP2M1 AP2S1 ARPC1A ARPC2 ARPC3 ARPC4 ARPC5L BIN1 BMP2K CAPZA2 CAPZB CFL1 CLTA CLTB CLTC CORO1A CORO6 CORO7 DBNL EHD3 EPN1 EPN2 EPN3 EPS15 FCHO2 FNBP1L HIP1 HIP1R ITSN1 MYO1E MYO1F PACSIN2 PFN1 PFN2 PICALM PLS3 SH3GL2 SH3KBP1 SNAP91 SYNJ1 TAGLN TAGLN2 TAGLN3 TWF1 TWF2 WAS WASL WDR1 WIPF1 WIPF2
Column: 41598_2017_5686_MOESM5_ESM.xls-CME_Human_PPIN-Unnamed_7; 41598_2017_5686_MOESM6_ESM.xls-Gained_interaction_yeast-human-Human_protein_2
Caption: a human CME PPIN constructed (Methods) from 64 proteins with recognized functional homology38 (Table **S4**)  Table S4

Genes (50): ACTB ACTG1 ACTR2 ACTR3 AMPH AP2A2 AP2B1 AP2M1 AP2S1 ARPC1A ARPC2 ARPC3 ARPC4 ARPC5L BIN1 BMP2K CAPZA2 CAPZB CFL1 CLTA CLTB CLTC CORO1A CORO7 DBNL EPN1 EPN2 EPS15 FCHO2 FNBP1L HIP1 HIP1R ITSN1 MYO1E MYO1F PACSIN2 PFN2 PICALM PLS3 SH3GL2 SH3KBP1 SNAP91 SYNJ1 TAGLN TWF1 TWF2 WAS WASL WDR1 WIPF1
Column: 41598_2017_5686_MOESM6_ESM.xls-Lost_interaction_yeast-human-Unnamed_7
Caption: remainder involved at least one domain that retained no interaction partners (Fig. 6C, Table **S5**)  Table S5

Genes (51): ACTB ACTG1 ACTR2 ACTR3 AMPH AP2A2 AP2B1 AP2M1 AP2S1 ARPC1A ARPC2 ARPC3 ARPC4 ARPC5L BIN1 BMP2K CAPZA2 CAPZB CFL1 CLTA CLTB CLTC CORO1A CORO6 CORO7 DBNL EPN1 EPN2 EPS15 FCHO2 FNBP1L HIP1 HIP1R ITSN1 MYO1E MYO1F PACSIN2 PFN2 PICALM PLS3 SH3GL2 SH3KBP1 SNAP91 SYNJ1 TAGLN TWF1 TWF2 WAS WASL WDR1 WIPF1
Column: 41598_2017_5686_MOESM6_ESM.xls-Lost_interaction_yeast-human-Unnamed_8
Caption: remainder involved at least one domain that retained no interaction partners (Fig. 6C, Table **S5**)  Table S5

Genes (127): ABI1 AKT1 APPL1 ARAF ARHGEF7 BAD BCAR1 BRAF CAMK2A CASP9 CAV1 CAV2 CBL CBLB CDC42 CHN2 CREB1 CRK CSK DNM1 DUSP1 DUSP4 DUSP6 EGF EGFR ELK1 EPN1 EPS15 EPS8 ERBB2 ERBB3 ERBB4 ERRFI1 FOS FOXO1 GAB1 GAB2 GJA1 GRB10 GRB2 GRB7 HRAS JAK2 JUN KRAS KRT8 KSR1 LIMK1 MAP2K1 MAP2K2 MAP2K3 MAP2K4 MAP2K5 MAP2K6 MAP2K7 MAP3K1 MAP3K11 MAP3K2 MAP3K4 MAPK1 MAPK14 MAPK3 MAPK7 MAPK8 MYC NCK1 NRAS PAK1 PDPK1 PIK3CA PIK3CB PIK3CD PIK3CG PIK3R1 PIK3R2 PIK3R3 PLCG1 PLCG2 PLD1 PLD2 PRKCA PRKCB PRKCE PRKCG PRKCI PRKCZ PTK2B PTPN11 PTPN5 PTPN6 PTPRR PXN RAB5A RAC1 RAF1 RALA RALB RALBP1 RALGDS RASA1 RGS16 RHOA RIN1 RPS6KA1 RPS6KA3 SH3GL2 SH3KBP1 SHC1 SMAD2 SMAD3 SOS1 SOS2 SP1 SPRY2 SRC STAT1 STAT3 STAT5A STAT5B TNK2 TP53 USP6NL VAV1 VAV2 VAV3 WASL YWHAB
Column: 41598_2017_5686_MOESM2_ESM.xls-Human_ErbB_Proteins-Unnamed_0
Caption: similarly sized random PPIN (more than the number of atoms in the universe!) (Table **S1**)  Table S1

Paper: PMC5514078
